Source: Rummagene, which extracts columns of genes from supplementary tables. Genes are given as human symbols even where the study used another organism, and not in the table's order.

Genes (6): ACE2 AQP1 AQP2 AQP3 AQP4 GAPDH
Column: biomedicines-14-00008.nxml-Table_1-Gene

Paper: PMC12839254
